Paper: PMC10349437
Gene lists read by software from the paper's tables and supplementary files (Rummagene). Names were converted to human gene symbols, whatever the organism studied; row order is not kept.

Column: 40246_2023_Article_511.pdf-6-MAP3K1
Genes (29): LCE1F CDH1 TSFM IGFBP2 GATA3 DMRTB1 RPL10 ENTREP1 CBFB FOXO3 TP53 LZTR1 STK39 PABPC1 CDC27 TMEM14B CTBP2 RBMX PTEN PRG4 PIK3CA NBPF1 OVGP1 FEZ2 ESX1 RHPN2 MUC16 TBX3 NEFH

Column: 40246_2023_511_MOESM1_ESM.xlsx-Grade-Cancer_associted_variants-Table_S1_Cancer_associated_variants_differentially_mutated_across_tumor_grade
Caption: Average TMB showed a gradual increase from grade **1**  Additional file 1. Supplementary Tables S1-S14. Table S1: Cancer associated variants differentially mutated across tumor grade. Table S2: Co-occuring or mutually exclusive mutations in Grade1. Table S3: MutSig CV results Grade1. Table S4: Co-occuring or mutually exclusive mutations in Grade2 tumors. Table S5: MUtSig CV results Grade2. Table S6: MUtSig CV results Grade3. Table S7: Driver genes identified by MutSigCV across tumor subtypes. Table S8: MUtSig CV results IDC. Table S9: MUtSig CV results IMC. Table S10: MutSig CV results others. Table S11: MutSigCV results across Tumor stage. Table S12: MutSigCV results Ki67. Table S13: MutsigCV driver genes associated with Node status. Table S14: MutSigCV results-Ethnicity
Genes (39): NPEPPS BCOR POLR2A UBR4 SPTAN1 KDM6A DYNC1H1 RBL1 THADA PIK3CA RABEP1 ZMYM3 MUC22 ITSN1 CHD3 ARVCF CUX1 MUC21 USP9X RUNX1T1 NCOR2 WNK1 MED23 DENND4A JMJD1C STAT4 TRAF3 MUC20 ATRX SPEN TP53 KIF5B CCDC88A CBFB FLNB CYFIP2 ECPAS UBAP2 HERC1

Column: 40246_2023_511_MOESM1_ESM.xlsx-Grade1-cooccurance-Table_S2_Co-occuring_or_mutually_exclusive_mutations_in_Grade1
Genes (13): AHNAK2 CBFB CDC27 KMT2C RNF213 MUC6 TTN MAP3K1 GATA3 QRICH2 MUC16 NBPF1 PABPC1

Column: 40246_2023_511_MOESM1_ESM.xlsx-Grade1-cooccurance-Unnamed_2
Genes (13): MUC2 MUC6 AHNAK2 PABPC1 NBPF10 QRICH2 CDC27 CBFB RNF213 MUC16 DSPP TTN KMT2C

Column: 40246_2023_511_MOESM1_ESM.xlsx-Grade1-cooccurance-Unnamed_6
Genes (11): PABPC1 MUC16 MUC6 CBFB RNF213 QRICH2 AHNAK2 CDC27 KMT2C MUC2 MAP3K1

Column: 40246_2023_511_MOESM1_ESM.xlsx-Grade1-MutsigCV_results-Unnamed_1
Genes (38): PRG4 LZTR1 PIK3CA FEZ2 TAS2R50 CDC27 GNAQ TMPRSS13 TMEM14B KRTAP5-1 MAP3K1 AHNAK2 OR2L3 ESX1 ESRRA OTOP1 CDH1 CLCNKA PIEZO1 STK39 PABPC1 QRICH2 TRIM48 SF3B1 DDX11 PSG3 GATA3 RBMXL1 KRT1 MSH3 CBFB NBPF10 MUC16 NBPF1 CTBP2 SLC28A3 BRD9 DSPP

Column: 40246_2023_511_MOESM1_ESM.xlsx-Grade2-cooccurance-Table_S4_Co-occuring_or_mutually_exclusive_mutations_in_Grade2_tumors
Genes (17): DNAH9 OBSCN RNF213 MUC5B DCHS2 CDH1 TTN MUC16 DSPP MUC4 HERC2 NBPF1 CDC27 NBPF10 MUC2 AHNAK2 DNHD1

Column: 40246_2023_511_MOESM1_ESM.xlsx-Grade2-cooccurance-Unnamed_2
Genes (18): PIK3CA CDC27 DSPP DNHD1 MUC4 TP53 NBPF10 OBSCN HERC2 CDH1 RNF213 MUC2 TTN MUC5B DNAH9 DCHS2 AHNAK2 MUC16

Column: 40246_2023_511_MOESM1_ESM.xlsx-Grade2-cooccurance-Unnamed_6
Genes (16): MUC16 PIK3CA NBPF10 MUC4 CDC27 AHNAK2 MUC2 RNF213 DNHD1 OBSCN DCHS2 DNAH9 CDH1 HERC2 DSPP MUC5B

Column: 40246_2023_511_MOESM1_ESM.xlsx-Grade2-Mutsigcv-Unnamed_1
Genes (100): ESX1 MUC2 OR5H14 ODAD2 PABPC1 RBBP6 ZNF285 NBPF9 RHPN2 SLC5A10 CTBP2 FAM47A PARP4 KRTAP9-9 CLIC6 SPRR3 ERBB2 FOXO3 RBMX BCLAF1 KRT8 STK39 GATA3 ABCF1 ZNF814 PRG4 KRTAP5-5 CHADL TP53 BRD7 TMPRSS13 LILRA6 TRIM48 PER3 COL4A4 CSPG4 KRTAP5-1 NBPF10 RYK RRP8 PRKCI AKT1 DGKZ ABCD1 DNAH12 KRTAP4-5 CSTF3 OR52N5 KRT1 EIF4ENIF1 MEGF9 IGFBP2 PAK2 MAP3K1 RPTN MAP2K4 PKP2 HERC2 STIL SLC35G5 KRTAP4-11 NBPF14 RUNX1 MTCL1 FMN2 PIK3CA NEFH NBPF1 SELENON RPRD2 TMEM14B C4orf50 CDH1 ACOT8 QRICH2 GNAQ COLEC12 CEL MUC16 CDC27 AHNAK2 CBFB KRTAP4-3 OVGP1 LZTR1 NOTCH2 MADCAM1 ATXN1 DDX11 PABPC3 DSPP NBPF15 CDC42EP1 TTBK2 LYST MBD2 NXF1 SRP68 IRF5 SF3B1

Column: 40246_2023_511_MOESM1_ESM.xlsx-Grade3-Mutsigcv-Unnamed_1
Genes (68): FMN2 TP53 CTBP2 MICAL3 CHADL PANK3 MST1 NBPF9 TIMCC CDH1 NBPF1 TRIM49 KRT8 NOTCH2 NOTCH4 PABPC3 KRTAP5-5 FZD6 ZNF285 RHPN2 PABPC1 PTEN TSFM TCF25 KRTAP4-11 DISC1 NUTM2D NBPF10 CYP2A7 PAK2 TMEM204 CDC27 CDKN1B PIK3CA RPTN PHACTR4 ODAD2 NBPF14 KMT2C SPRR3 APOBR OVGP1 SIGLEC10 BICDL2 PRG4 SLC35G6 IRF5 MUC16 EME1 STK39 FOXO3 AHNAK2 SLC35F5 RBMX ZNF814 MUC12 RTKN2 ESX1 TMEM14B NEFH LDHAL6B LZTR1 SLC12A2 AKT1 CNDP2 DSPP FOXD4L1 UGT2B11

Column: 40246_2023_511_MOESM1_ESM.xlsx-ST-7-Unnamed_1
Genes (154): H2AZ2 NFX1 IRF5 PLPPR4 NBPF15 SH3GLB1 FCGBP PRAMEF1 CDC27 STK39 DGKZ PRH2 HLA-DRB5 ENTREP1 ZSWIM6 PTEN OR1J1 ZNF717 KRTAP9-9 KRT1 CLCNKA DDX11 OR10G9 PABPC3 TDRD6 RPS3A MADCAM1 HLA-DRB1 CFTR ZNF285 RPL10 ADGRL2 PIK3CA SUGT1 CBFB NBPF10 MUC6 SEC31A PABPC1 CEL OVGP1 RNF39 MST1 NEFH BCR CSPG4 RYK RHPN2 TP53 TSFM PTAFR HERC2 LCE1F ERBB3 ESX1 MUC12 IGFBP2 QRICH2 MAP3K1 KRTAP4-5 LIMS1 LATS1 BIRC5 ANKRD30B PER3 LZTR1 ITIH6 RPTN BCLAF1 CEP89 GOT2 BPTF PARP4 KRTAP5-1 ASCL3 CHADL DNAH12 IVL ENPP5 FOXO3 TMEM14B NBPF1 MUC16 USP21 RUNX1 ARID1A TNMD KRTAP5-5 KRTAP4-8 RBBP6 TAS2R19 RETSAT KRTAP4-3 MUC2 RBMX PKP2 FOXD4L1 GATA3 ZNF814 TRPA1 HLA-B EIF4E PPIAL4G TBX3 GNAQ SLC35G5 NOTCH2 OR2L3 AHNAK2 ODAD2 SF3B1 KRTAP5-2 POTEG FAM8A1 NBPF14 DSPP MSH3 TMPRSS13 OR52N5 CYP2A13 CTNNA2 DND1 ABCD1 KRTAP4-11 PDE4DIP SPRR3 PAK2 RBMXL1 SIGLEC10 KRTAP5-8 CFAP184 ESRRA MTCH2 ERBB2 PRORP AKT1 CNTROB CTBP2 OSTC NBPF9 MACF1 CCDC144A FMN2 PRG4 FRMPD2 PRAMEF18 CDH1 CLEC18A TRIM48 AGGF1 SLC5A10 KRTAP4-7 KRT8 TUBB8

Column: 40246_2023_511_MOESM1_ESM.xlsx-IDC_Mutsigcv-Unnamed_1
Genes (233): RUNX1 C5 CYP2A7 LCE1F KRTAP5-5 CEL ABCE1 APIP IGFBP2 ABCD1 AGGF1 COPZ2 PIK3CA ZNF717 MAP9 EME1 CHADL MTCL1 TP53 KRTAP9-9 DIAPH2 NXF1 ARHGAP11A PTEN ITGA6 OR2L3 RPRD2 CSF2 TRIM48 TRIM60 RBMX NOMO1 CDHR4 SIGLEC10 MUC6 CEACAM1 ZSWIM6 PHGR1 MUC12 FOXD4L1 OR2T4 PLD1 ZNF479 GNAQ DSPP KRTAP4-5 ZNF814 PARP4 TBX3 TUBB8 PRORP SIRPA BCLAF1 MTCH2 INSIG2 EPRS1 PIK3R4 ZZZ3 CDH1 REST PAM OTOP1 SLC5A10 RPL10 NUP50 TRPA1 KRTAP4-7 PER3 HLA-DRB5 IRF5 ODAD2 TMEM52 RBPJ BIRC5 RBBP6 CEP89 OLFM2 OR52N5 CSPG4 TTC9B AKT1 EFR3A ABHD17A STAT2 DGKZ SELENON ESRRA PABPC1 THEMIS ATXN2 CASP5 HRNR H2AZ2 NOTCH2 RBMXL1 ZNF773 AQR LILRA6 NBPF15 COLEC12 MESP2 TMPRSS13 SLC35G6 TPSAB1 DDX27 RYK UGT1A3 ABCC4 DICER1 DDX11 KRTAP5-1 STK39 LZTR1 NBPF1 ITIH6 SNX27 UBA7 NT5C3A CBFB CR1 BBS12 CTBP2 HLA-C ESX1 TAS2R19 RABGEF1 KRTAP4-8 KRTAP4-3 PANK3 TDG CENPV HTR2C NBPF10 HLA-DRB1 HLA-A MBOAT2 GATA3 GTPBP10 ARID1A CYP4F2 AQP7 SH3GLB1 TIMCC FCGBP KMT2C QRICH2 NEK4 PCDHB4 TTC28 PRAMEF1 TYRO3 ZNF285 SLC35G5 NDUFV2 OVGP1 TERB1 FEZ2 ZNF136 MAP3K1 PSG9 OR10G9 USP8 SLC35F5 SNX4 MSH3 FOXO3 NPEPPS SLC23A2 KRTAP4-11 ZNF836 GPR107 PDE4DIP SPRR3 CNTROB PKP2 MST1 ZNF484 MAGEC1 CPVL MUC2 USP6 POTEG MEGF9 DSG2 RARS2 KRTAP5-8 TSFM LDHAL6B EIF3B CFTR PCDHA6 PHACTR4 ATOSA DISC1 PABPC3 MUC16 AHNAK2 CCDC30 PRG4 RPTN ZNF208 OSTC APOBR KCTD16 NBPF14 CDC27 CNN2 STPG1 NEFH PMS1 KRT1 PDK4 KRT8 LILRA1 PAK2 ERICH3 GGT1 HERC2 KBTBD12 SEC61A2 MBOAT4 TCF25 CLEC18A PRKCI NHLRC1 RHPN2 UGT2B11 NBPF9 BCR DRD5 CEP120 SLC12A2 TDRD5

Column: 40246_2023_511_MOESM1_ESM.xlsx-ILC_mutsigCV-Unnamed_1
Genes (6): CBFB PIK3CA RHPN2 PRG4 CDH1 NBPF1

Column: 40246_2023_511_MOESM1_ESM.xlsx-Others_Mutsigcv-Unnamed_1
Genes (11): NBPF10 PABPC1 KRTAP5-1 CDC27 SF3B1 NBPF14 GATA3 RHPN2 PIK3CA CDH1 TP53

Column: 40246_2023_511_MOESM1_ESM.xlsx-ST_11-Unnamed_1
Genes (119): FOXD4L1 RNF39 KRTAP5-5 FMN2 COPZ2 RBMXL1 PANK3 ADAMTS18 BRD9 MAP2K4 RBBP6 OR2L3 BCR ZNF814 NOTCH2 MST1 MUC21 FBXO2 ADGRE2 KRTAP4-8 NBPF1 DSPP DISC1 PTEN RPL10 FCGBP NBPF10 TSFM PDK4 TP53 MAP3K1 TDG IRF5 ABCG8 MTCL1 PER3 MYO5B HLA-DQA2 STK39 KERA AHNAK2 QRICH2 KRTAP4-5 CDH1 SF3B1 LZTR1 PAK2 AGGF1 YES1 ODAD2 PABPC3 DNAH12 KRT8 FOXO3 ZNF717 KRTAP5-1 RUNX1 NBPF15 REST THEMIS CDC27 NEK4 OTOP1 NBPF9 SLC35G5 CBFB ATXN1 KRTAP4-11 TMPRSS13 ANAPC1 USP6 MUC2 OVGP1 SLC35F5 PABPC1 NEFH NUFIP1 RPTN KASH5 KRTAP9-9 GNAQ SPRR3 KRT1 TMEM14B TIMCC TRIM48 NBPF14 CHADL MUC16 CEL GATA3 RBMX MSH3 SLC35G6 IGFBP2 ZSWIM6 KRTAP4-3 ENTREP1 HS6ST1 CAPN15 TRPA1 DNAH14 USP45 SIGLEC10 TUBB8 OSTC ZNF285 HERC2 PRG4 PIK3CA HLA-DRB1 CTBP2 AKT1 CALB1 LCE1F RHPN2 CYP2A7 SLC5A10 ESX1

Column: 40246_2023_511_MOESM1_ESM.xlsx-ST_12-Unnamed_1
Genes (41): PIK3CA CDH1 ARID1A ENTREP1 STK39 TP53 RPTN KRTAP5-5 PABPC1 KRT75 RPS3A RHPN2 CDC27 GATA3 NBPF9 MTCH2 CSPG4 CBFB PANK3 TRIM48 SPRR3 KRT1 STK40 CLCNKA AKT1 RBMX CTBP2 ESX1 PRG4 RFPL1 NBPF1 LCE1F TBX3 NEFH OVGP1 SLC35G6 QRICH2 MAP3K1 LZTR1 KRTAP5-1 MUC16

Column: 40246_2023_511_MOESM1_ESM.xlsx-ST_13-Unnamed_1
Genes (147): ZNF285 KRTAP5-5 DND1 CBFB RPL10 AKT1 USP6 RBBP6 FGFBP1 TPSD1 ARID1A CDH1 KRTAP4-5 GNAQ RPTN ZNF814 ADGRE3 QRICH2 MADCAM1 LZTR1 STK39 PER3 PRG4 PARP4 UGT1A3 NOTCH2 MTCH2 MTCL1 KRT8 KMT2C FOXD4L1 NBPF14 TMEM52 TMEM14B HLA-DRB5 PLD1 SPRR3 MUC2 HERC2 FOXO3 PKP2 SMPD4 NBPF1 KRTAP9-9 KRTAP5-8 MYO5B SELENON FBXO2 TMPRSS13 ZNF208 ENTREP1 RUNX1 KRTAP4-8 RBMX MESP2 NBPF9 THEMIS PCDHB4 TUBB8 CLEC2D TSFM SLC35G5 TCHH RYK KRT1 TRIM48 PPIAL4G KRTAP4-3 ZSWIM6 FCGBP PCDHGA6 CDC27 RHPN2 BCLAF1 DNAH14 WDSUB1 ATP2A2 BIRC5 OTOP1 SF3B1 PIK3CA PCDHA6 TPSAB1 MUC12 HLA-B ODAD2 ARHGAP11A MSH3 KRTAP4-11 PTEN FSIP2 FMN2 GLDC ABCD1 IGFBP2 AHNAK2 EIF4E TBC1D28 H2AZ2 COLEC12 SIGLEC10 OVGP1 RPS3A SLC12A8 LCE1F IGF2BP3 NEFH KRTAP5-1 SLC5A10 CDC42EP1 TDRD6 TSLIG3C TDG KCTD16 CHADL NBPF10 DSPP MAP3K1 TRPA1 LILRA1 PAK2 AGGF1 FEZ2 PABPC1 PANK3 GATA3 CTBP2 SLC25A5 LXN DDX11 MUC16 ESX1 TP53 MST1 LILRA3 RBMXL1 JAM2 NBPF15 DGKZ PHACTR4 TIMCC CSPG4 PDE4DIP PABPC3 ZNF717 AVEN OR2L3

Column: 40246_2023_511_MOESM1_ESM.xlsx-ST_14-Unnamed_1
Genes (191): CYP2A13 KRTAP4-11 BIRC5 CNN2 PRG4 PLD1 PRAMEF18 MUC12 OR52N5 SLC35G5 GXYLT1 FAM8A1 OVGP1 NBPF1 IGFBP2 TAS2R19 KRTAP4-3 PARP9 FMN2 SLC35F5 P2RX4 GATA3 DISC1 NBPF14 TSFM MUC2 MESP2 MUC6 DSPP H2AZ2 APOBR ATXN2 KRTAP4-5 TPSAB1 LZTR1 CTBP2 ZNF701 BCLAF1 CDKN1B KRTAP5-1 SLC35G6 PRKCI ZNF717 AQR KRTAP4-8 AGGF1 OR10H1 AKT1 CHADL KRT8 SELENON KRT1 LGI2 MSH3 PANK3 QRICH2 ZFTRAF1 EIF4E RBMXL1 LCE1F MUC16 RPS3A NBPF10 PTEN KRTAP5-5 CYP2B6 INO80E HERC2 TP53 ENTREP1 MST1 SIGLEC10 KRTAP10-2 MUC21 RETSAT HLA-DRB5 ESX1 RUNX1 ZNF285 KRTAP5-8 KIF22 HLA-C RHPN2 CLCNKA EFR3A TRIM48 MTCH2 SF3B1 SLC5A10 DND1 LDHAL6B ZNF136 PCDHA6 TUBB8 NAALAD2 AHNAK2 FOXD4L1 TDG DDX11 PABPC1 FAM47A SUGT1 USP6 NT5C3A STAT2 ASCL3 NEFH C5 OTOP3 DNAH12 HLA-B NBPF15 PER3 IVL A1CF SPRR3 OSTC ZNF484 FEZ2 AQP7 CDC42EP1 UGT2B11 USP8 HLA-DQA2 CSPG4 RBMX PLAUR CDH1 CENPV CFTR LILRA6 MADCAM1 BCR ZSWIM6 CCDC144A ZNF814 PARP4 KCTD16 CDC27 FOXO3 TBC1D26 PIK3R1 RYK DGKZ THEMIS CBFB PAK2 ODAD2 FRMPD2 PRAMEF4 RPL10 OR2T4 COLEC12 ABCD1 OR2L3 TMPRSS13 PRAMEF1 HLA-DRB1 TMEM14B RPTN TIMCC ENPP5 DNAH14 RBBP6 ZNF208 FCGBP PABPC3 ESRRA TBX3 PKP2 INSIG2 POTEG NPSR1 OR52L1 ANKRD36 TTC28 TCF25 COPZ2 PDE4DIP ABCC4 TPSD1 ZNF233 GNAQ KRTAP9-9 NOTCH2 STK39 FGFBP1 ATXN1 NBPF9 PIK3CA MAP3K1

Column: 40246_2023_511_MOESM2_ESM.pdf-28-Unnamed_1
Caption: increase from grade 1 to grade 3 tumors, though not significantly different (Additional file **2**)  Additional file 2. Figure S1: Tumor Mutation Burden compared between grade 1, 2 and 3 breast cancer patients. The redline indicates median TMB. Figure S2: Kaplan–Meier survival analyses stratified by CBFB, HERC2 and TP53 gene mutations. Figure S3: Tumor Mutation Burden compared between ER/PR+veHER2-ve, ER/PR+veHER2+ve, ER/PR-ve HER2+ve, and Triple-negative breast cancer patients. The redline indicates median TMB. Figure S4: Distribution of patient cohort across the hormonal subtypes. The upper panel of the figure provides the distribution of tumor mutation burden for each patient assigned to ER/PR+veHER2-ve, ER/PR+veHER2+ve, ER/PR-ve HER2+ve, or Triple-negative. Patient characteristics, including vital status, family history, subtype status, and age, are also included for each group. The bottom panel represents the top mutated genes across the three groups. The percentage of deleterious variants in each gene is also represented, along with the type of mutation detected. Figure S5: Distribution of patient cohort across the histological subtypes. The upper panel of the figure provides the distribution of tumor mutation burden for each patient assigned to Invasive lobular carcinoma (ILC), Invasive ductal carcinoma (IDC), and Other. Patient characteristics, including vital status, family history, subtype status, and age, are also included for each group. The bottom panel represents the top mutated genes across the three groups. The percentage of deleterious variants in each gene is also represented, along with the type of mutation detected. Figure S6: Tumor Mutation Burden compared across the histological subtypes. The redline indicates median TMB
Genes (15): PRKDC PIK3CA MUC16 LRP1B FSIP2 MUC4 PRAMEF2 DST OR4A16 NBPF1 FAT1 CMYA5 QRICH2 BLTP1 MUC5B

Column: 40246_2023_511_MOESM2_ESM.pdf-28-0_0_1; 40246_2023_511_MOESM2_ESM.pdf-28-Unnamed_9
Genes (13): ZNF717 FAT1 PRKDC FLG FSIP2 MUC5B PRAMEF2 CMYA5 PIK3CA LRP1B MUC16 MUC4 USH2A

Column: 40246_2023_511_MOESM2_ESM.pdf-30-MUC4
Genes (23): FAT1 CMYA5 AHNAK2 ABCA13 PIK3CA NEB SVEP1 HRNR OBSCN CDH1 TTN MUC21 DNAH14 BLTP1 PKHD1L1 NBPF1 TP53 FLG MUC16 CDC27 NBPF10 MUC12 QRICH2

Column: 40246_2023_511_MOESM2_ESM.pdf-34-MUC4_2
Genes (24): TP53 DNAH14 EYS MUC16 SVEP1 HRNR MACF1 SPEN XIRP2 CMYA5 PKHD1L1 NBPF1 SYNE1 OBSCN DNAH8 NBPF10 MUC12 PARP4 TTN FSIP2 AHNAK2 PIK3CA CDC27 MUC5B

Column: 40246_2023_511_MOESM2_ESM.pdf-82-MUC4; 40246_2023_511_MOESM2_ESM.pdf-82-MUC4_1
Genes (22): NBPF10 ZNF717 MUC16 CMYA5 AHNAK2 OBSCN TTN NBPF1 DSPP PLEC CDC27 ABCA13 PABPC3 IGFN1 EYS PKD1 PIK3CA MUC5B TP53 FLG HRNR MUC12

Column: 40246_2023_511_MOESM2_ESM.pdf-86-MUC4_1
Genes (23): NBPF1 MUC12 FSIP2 MUC16 USH2A SYNE1 NBPF10 PIK3CA TTN TP53 FLG OBSCN DNAH14 CDC27 DSPP XIRP2 MUC5B SVEP1 CMYA5 ABCA13 AHNAK2 PABPC3 FAT1

Column: 40246_2023_511_MOESM2_ESM.pdf-124-Gene
Genes (21): PRUNE2 NEFH NBPF1 CBFB MUC5B KMT2C ADGRV1 AHNAK2 DNHD1 TP53 MAP3K1 PABPC1 PIK3CA MUC2 GATA3 HERC2 NEB NBPF10 NCOR2 PKD1 SYNE1

Column: 40246_2023_511_MOESM2_ESM.pdf-126-Gene_1
Genes (15): OBSCN DNAH14 AHNAK2 RYR3 PKHD1L1 ADGRV1 NBPF1 NBPF10 MUC6 TP53 MUC5B DSPP TTN MUC12 MUC4
